Paper: PMC7139627
Gene lists read by software from the paper's tables and supplementary files (Rummagene). Names were converted to human gene symbols, whatever the organism studied; row order is not kept.

Column: cancers-12-00543.nxml--Name
Caption: to controls in the absence of APZ, as shown by heatmap analysis (Figure 4B, **Table 1**)  Selected 35 proteins resistant to pronase with APZ treatment by LC–MS/MS analysisHSPD1SLC25A5CCT7EZRFOLR1HSPA1AHSPA8HSP90AA1HSP90AB1TXNRD1LDHBMYL6PSIP1LMNADDX17DDX5PA2G4PDIA3PPP2R1ATARSTFRCTUBA1ATUBA1BTUBA1CTUBA4ATUBA8CCT2DDX3XRPL18RPL6HLA-ACCT3ALPPAHCYVCP
Genes (35): TXNRD1 HLA-A HSP90AA1 VCP LMNA PPP2R1A HSP90AB1 TFRC HSPA1A CCT7 DDX3X RPL6 SLC25A5 CCT3 TUBA1B PDIA3 CCT2 TARS1 DDX5 PSIP1 DDX17 TUBA4A LDHB PA2G4 FOLR1 AHCY MYL6 RPL18 EZR HSPA8 HSPD1 ALPP TUBA1C TUBA8 TUBA1A
